Paper: PMC12323259
Source: Rummagene, which extracts columns of genes from supplementary tables. Genes are given as human symbols even where the study used another organism, and not in the table's order.

Column: 12967_2025_6902_MOESM2_ESM.xlsx-工作表1-Table_S2_The_dataset_of_ATF6_target_genes
Genes (932): ARK2N DPAGT1 ZBTB45 TOMM70 INO80C MT1X LIX1L MSMP PDIA4 TSPAN15 MPZL2 ZSWIM7 USE1 TMED5 TNK2 GLT8D1 MARS1 ALKBH7 NOP10 ZNF180 SYNCRIP SRGAP3 CSNK1G1 PTGES3 CRIPT OXA1L TFG NFYA SART1 TOB2 PLK4 NRSN2 PURA TARBP2 NAGK CHEK1 ANKIB1 HOXA11 RPS6KA5 PAIP2 HAUS2 SENP1 PITRM1 KNL1 CMC1 GTF3C6 AOAH KLC4 SERINC4 TNFRSF1A ACAT2 UGP2 SLC17A3 GTF2H3 FASTKD4 CCNH PANK3 WDR74 KIF11 ESYT1 NOP2 GTF2A2 HMGCL PSMA5 LRCH4 DAGLB COX7A2L APAF1 RPL35A IMMT ARL14EP HINFP MED11 KIF20A RNF145 SNRPB ESRP1 RSRC1 NUP160 CLASP1 KIAA0232 IQGAP2 MNMIP1 BCL2L12 ZNF557 COQ8B NCAPG2 ING4 IRX3 ADGRE2 PTPN23 SLC38A6 VPS33B SENP8 LRBA KPTN MYG1 NR1D1 SETD5 USP22 ADRM1 ERGIC3 ANAPC5 NUMA1 SFN TMEM217 TRAF6 TAMM41 HOXD3 STEAP2 BMF EEA1 GPBP1L1 ABCF1 MYL6B GSTA4 PRAG1 CLK1 BMP4 FLOT1 TRIM45 DMXL2 CKLF AAAS B9D2 INO80 TRMT112 DDIT3 SZT2 SF3A2 FCSK RPS10-NUDT3 MSL2 SHH IGFL2 TSPAN31 SRSF5 WDR62 PILRA SNIP1 SNAPC5 GANC ZNF565 SEC11A TBC1D4 PMEL ZNF865 CDC73 REEP6 DCPS EIF4ENIF1 ARID4B ABHD2 DDX1 TAF2 ABCC5 CCT7 PDCD7 PIERCE2 ZFP91 SCAMP1 TBX6 CUL7 MAP3K3 TBX3 TFCP2 PRRG2 MED24 LNP1 RPS17 OARD1 HSP90AB1 RPS15A MPG LEMD3 PPIP5K2 TCTA USP54 GDPGP1 AGR2 DNAAF4 TMED1 RBM39 MORF4L2 PRDX5 LOC124900192 PIK3AP1 CYCS LINS1 ADK PRPF40B C19orf38 RPS3A KCNIP2 FAM234B PPT2 BRD8 VDAC2 CERT1 GNL1 IGF2BP3 TUBA1B WARS2 PLOD3 BAG1 RAMAC ZNF3 RHOA RNF11 TYMS RSU1 COPA ZC2HC1C EHMT2 PYM1 IVD RSL24D1 CALM2 SDAD1 PAPLN ENSA WDR59 PLEKHA8 ZNF398 IGSF9 RRAS MAN1B1 RAB30 AP3M1 AJUBA CENPK NR1H3 ABHD5 PPWD1 CTDSPL2 PPIH TMCO1 THUMPD3 HSP90B1 MYL6 CAPG NUFIP2 KIAA0319L SCFD1 NR2F1 DNAJB12 XRCC1 IKBIP MTERF1 CETN3 TAF15 NASP SEL1L3 RPP25 ZNF770 G3BP1 TSEN34 ACTN4 EPOR TBC1D23 PLEKHF2 PRPF38B ETFA TXLNA HACL1 ACP2 CLN6 BICRAL SLC15A4 IRF2 RBM19 KNSTRN SEC63 MTREX TATDN3 TOMM40 RABGEF1 NUP153 PHC1 CDK5 CIB1 ZNF668 CTDP1 ZNF584 PNRC2 SSBP1 ABCC3 PRR3 TOMM22 SLC35A4 PIGF KHDRBS1 ARHGAP5 HSD17B14 FIS1 SCAMP5 CRTC2 TMEM87A MRPL21 MDM2 MRPL24 RAB21 CUTC WBP1 BLOC1S2 C2CD2L C16orf46 BLM RPS27L RPL5 THSD4 BLOC1S6 SPRED1 ASB8 C6orf141 WDR12 SH2D3C UBE2M CAV1 RBM23 ARFGEF2 NUP155 EFCAB5 CHD4 KIF21A UEVLD NCDN CMBL TIMELESS H2BC11 TRMT61B FER SERF2 MCMBP LRRC46 PLCB2 DCBLD1 IPO8 MPHOSPH10 POC5 MBD1 MRPL46 PTP4A2 BBS4 USO1 LRP10 MSL1 CHPF2 UQCC6 RNF43 ACY1 ASXL1 PPIL2 SCAND1 LMNA FNTB SEH1L DENND4A ZCRB1 ITGB8 RSRP1 CXorf65 FKBP11 DNAJB8 WDR83OS STX12 PSMC2 GLS2 RABAC1 ETFRF1 SACM1L ARHGAP26 MTMR2 LITAF SLC35B1 ITSN1 NAXE CDC42 TARS2 IRF3 AZIN1 P4HB ERRFI1 CCDC163 PIGO ROMO1 RNF34 TIA1 CKLF-CMTM1 FUS VPS13B EIF3G CCT2 NME1-NME2 TAFA2 FAF2 PAN2 MXI1 E4F1 HYPK PSMC4 CDK5RAP1 MRPL18 GGCT AATF ERC1 C2CD3 RAD51 MFNG KMT2B MVK COPS7A KDM6B AHDC1 CBX6 CA5B BRD2 EFHB AMN SPDL1 SERPINB8 GABARAP POLD2 DPP8 LDHA B3GALNT2 ING1 SNX1 AMN1 CBLL1 SMAGP GLOD4 TM9SF1 GLE1 EHBP1 CEP350 NLGN1 LYSMD4 TMUB2 POLL CCNB1IP1 CYB561A3 POLK ACOT7 PABIR1 ZNF710 RPS10 ZNF384 DGKI NOL3 TBC1D22B DHDH GPR137C GPI MBOAT7 POLR2A CREBL2 ESRP2 WIPI2 MYO5B MYCBP NAT10 HNRNPA1 TMEM120A ZNF219 IFT122 MAN2C1 SIN3A RPS9 PTCD1 LUC7L2 KANSL2 BRCA1 MLEC KLHDC4 TUT1 NAA25 KRT18 ATF5 INIP ZNF281 CHCHD5 MFSD8 OSCAR LAPTM4A MRPS11 SLC22A23 MMAB ZDHHC12 MRPL2 DUS2 TPM2 POP1 TESMIN H4C16 FBXO24 EIF2B1 P4HA1 CSRNP2 CDKL3 PTBP1 STARD3NL FBH1 LEO1 CBX5 SCAF11 TMEM143 INPP5J HEXIM2 MRPL1 RNPS1 RBM4 KCTD7 TAF7 PPP2R3B USP15 UFL1 FAM133B ANLN VILL HIGD2B NME1 DNAI7 NOSIP EFNA3 NCSTN SLC16A6 SMARCC2 EPB41L2 RELL1 ZFAND2B EHD4 DCXR DCAF8 DNAAF19 CSRP1 NUTM1 EFTUD2 YBX3 SARS2 NCOA7 MALSU1 SRFBP1 COX7C IL23A MAD1L1 GFM1 LPXN FAM220A CMC2 BSDC1 FBXW7 SKIC3 FAABTP APH1A HDAC9 POLG2 ZNF48 CTR9 RNF181 RPL27A SUMF2 MGAT1 DXO KITLG PTMA CCPG1 PCSK4 GRK6 TBCC TMEM138 MAZ YOD1 ECI2 GDF11 TNFSF9 BAZ1B AGTRAP DAXX PSEN1 FUCA1 ARF3 FASTKD3 XPO1 DDX55 NAIF1 HARS2 SLC3A2 CCDC124 TMEM87B WDR83 MRPS28 AHR MED20 HDGFL2 ERCC6L2 RAB40B DGLUCY STC2 TPM3 DHX29 EIF2AK3 TMEM91 SAXO5 SLC25A42 UQCC1 EPS8 DNAJC2 NR4A2 HMGB1 EXD1 DLL3 ABHD18 CYB5B TK2 NBEAL1 POLR1B SERP1 TSPAN8 DDX56 SS18 TSFM PPP1R12A DPCD RGMB METTL25B TRIM37 KRIT1 PLXDC1 SUGP2 TRIM39 TLE3 ASB7 FSIP1 FBXW11 N4BP2L2 PCLAF HMGCR DNAJC14 PCBP1 TLN2 TMBIM6 ZNF622 H2AC11 FCHO2 TRMT5 BPGM AP1G2 IK HSD17B12 ERCC5 RAB5B MAGI3 TIMM44 TECR CDC23 C16orf95 TAOK2 SLC25A25 FOXI1 CATSPERG NBR1 CFTR PRCC PTMS MIOS PRADC1 ABCF2 H4C1 TRIM52 PTRHD1 TTBK2 WASHC5 AGPAT1 MATCAP1 MEST PPP1R11 POLD1 KLHL27 NDUFA5 LTA4H S100A14 CUL3 GRHL2 SEPTIN5 CNPY2 POP7 SRSF10 ETF1 NPM1 ZFP62 SMU1 GTSE1 RHBDF1 WDR20 PLEKHG5 PLEKHJ1 AHCTF1 HECTD4 ARMC6 MBD6 NDUFAF1 SLC27A5 BYSL DDB2 C19orf25 MTRR AGBL5 VEGFA BTD DAZAP2 PAQR4 ESYT2 ACTR3C MMACHC SYVN1 CHTOP DCAF12 TMEM209 KLHL32 ACIN1 FAM187A TRIP4 SHOC2 SH2D6 NDUFA2 PLCD1 PRIM2 PAFAH1B2 AP2A1 NDUFC1 TRIM66 H4C2 RAG1 SCAMP2 RASA1 GATA2 SUCLG1 TROAP DNAJB1 RPS19 H3-3B ZNF335 ZFYVE19 CACNA2D4 AKAP9 PAGR1 SEC23IP DRC9 STX18 DFFB RRP12 PDCD6IP GGPS1 RPS14 CENPN CDCA4 C2orf42 CCSER1 MTAP RBM28 RHOF WDR6 CZIB NFKBID SLC26A2 CUL4B IL4I1 ANKRD13C UBE2QL1 H2BC5 HNRNPA0 PINX1 HSPA5 CENPO MKS1 SEC31A TJAP1 ZC3H10 LEKR1 NUP54 SDHD HARS1 HNRNPD BORCS5 ZCWPW1 ACYP1 NDUFA3 LRRC57 SYNGAP1 TBCA CHD9NB SYNGR4 SLC35D2 KCTD14 MRPL10 ZNF580 MAST1 CALU STXBP4 WHR1 EYA3 MORF4L1 WNK1 CHP1 ARHGAP19 PSMA4 RAB5A ASIC1 DMAC2 BTNL8 G3BP2 ITPKA CDKN1B UBC ZNF446 BBIP1 CSTF3 ACTR3 INPP5F PPIL4 GHDC TCF12 ZNF358 PRR13 RTTN LTBR H2AC8 WNK4 TDRKH REXO2 KALRN POLDIP3 NPTN RAD52 SMARCA5 ZNHIT1 TXNDC16 TMEM69 NYAP1 DGKA COG3 RPL37 PLEKHG2 NARS2 KCMF1 ATP8B3 CCDC18 ORC2 SF3B6 MYO9A H2BC8 NSL1 A2ML1 STT3A CIC COX15 SUPT4H1 NUP62 ALG1 SNUPN DEDD RPS15 MBD4 APBB3 TYW1 SNRPE MYC KIZ MBLAC2 CEP104 SYS1 BNIP2 SREBF1 GPR35 TOR1AIP1 MRM3 TRIM41 POLR3G ISG20L2 ARSK PRRT1 ZBTB4 RIDA NR2F2 ZNF146 TCTN1 MCOLN1 RPL31 PRR12 TMEM248 PEX39 XRCC3 ZNF280D ZNF341 PCBP2 RMND5B MEPCE KIFC1 HYCC1 EMC9 ZBTB37 CPSF4 ZYX PLPP6 TNRC6B PRMT5 KLHL26 CISD3 MTMR4 COX6A1 GRHPR TIMM17A COX11 HOOK1 PCDH1 USPL1 THAP8 STIM2 SMC6 TCP1 CEMP1 NR1I2 DHRS13 TMEM223 DNAJC21 RPS28 CALCOCO1 CDK4 EHD1 NEU1 ATP6V1F

Column: 12967_2025_6902_MOESM2_ESM.xlsx-工作表1-Unnamed_2
Genes (933): PAQR4 SCAMP2 LUC7L2 ZNF710 CSRP1 TMEM217 PYM1 LIX1L CHD9NB GPI FKBP11 PLK4 AHR NME1-NME2 CDK5RAP1 AGTRAP NDUFA3 EFCAB5 SHH NR1H3 CYCS KLHL26 SEH1L NAGK PSMC2 MRM3 SERF2 HDGFL2 APAF1 STIM2 ZCRB1 GTF2A2 IRF3 RPS10 MATR3 CFTR MMAB RPS3A ZFP91 BTNL8 CXorf65 TOB2 ZCWPW1 ZNF584 SH2D6 PTGES3 TCF12 ARHGAP26 SH2D3C HSD17B14 NSL1 UQCC1 DDX56 ZNF358 PRR12 MED24 CNPY2 ZDHHC12 PTMS ACTR3 MAN2C1 MCMBP HMGB1 KNSTRN MKS1 EYA3 FAM220A TPM2 ZNF622 ETF1 BBIP1 SLC15A4 DDB2 CMC1 KITLG POLR1B PRCC OXA1L PTCD1 ASB8 EFTUD2 PNRC2 XRCC1 ANKRD13C NBEAL1 EHD1 NR2F2 CENPO LRCH4 NCSTN TMEM87A MBD4 IVD NDUFC1 H3-3B TMCO1 ATF5 SDAD1 KPTN PLEKHF2 PLEKHJ1 SMARCA5 ERCC6L2 H2BC11 HNRNPD DCBLD1 VPS13B TBC1D4 PTMA MSL1 POLL UQCC6 TATDN3 SMAGP NLGN1 CCSER1 ZBTB4 RAMAC KALRN MTAP TJAP1 PLXDC1 GLOD4 PILRA PITRM1 PAFAH1B2 IFT122 INIP SART1 CMC2 ING4 PINX1 KIZ PIGF NUP160 C16orf95 SRSF5 TBCC WDR62 RAB5B PLEKHA8 CZIB TFG TRMT5 MFSD8 SCAND1 ANKIB1 PAGR1 SZT2 TMEM69 EEA1 SMU1 CBX5 LDHA SF3B6 POLR2A DNAJC21 ESYT1 C16orf46 RPS28 CKLF-CMTM1 VDAC2 PRIM2 ZNF580 CREBL2 EPB41L2 RMND5B FCSK AP3M1 RNF181 PTP4A2 ROMO1 NUFIP2 MSMP HNRNPA0 PTRHD1 HNRNPA1 ARHGAP5 SENP8 EHBP1 GATA2 UBE2M H4C16 PPIL2 TRAF6 NOSIP THAP8 SERPINB8 GLS2 AGBL5 LPXN HDAC9 TPM3 PLCD1 CHTOP DCAF8 TYMS GLE1 BPGM STEAP2 TUBA1B SUMF2 HARS1 SAXO5 MEPCE N4BP2L2 PTPN23 GRHL2 PPP2R3B PDCD7 AGR2 APBB3 ZBTB37 BRCA1 GFM1 RPL37 NR1D1 ACTR3C HARS2 SYNGR4 GPBP1L1 RPS15 TBCA MCOLN1 PPP1R11 PCSK4 MAN1B1 IGFL2 FAABTP ACY1 MARS1 S100A14 ECI2 NCAPG2 MGAT1 RPS9 RRP12 AZIN1 ABCC5 PTBP1 NPM1 FBH1 ERC1 NCOA7 HMGCR DNAAF4 TTBK2 TESMIN DEDD POLD2 RHBDF1 WDR83 TMEM209 WIPI2 MAZ PLEKHG5 XPO1 HYCC1 RSRC1 ARF3 ABCF1 LYSMD4 ADGRE2 ITPKA SEL1L3 WDR12 FOXI1 ESRP1 CCT7 C2CD3 USP54 CBX6 SEPTIN5 TIMM17A BCL2L12 ZNF335 RPS6KA5 PCBP2 MYC BTD EPS8 DNAJB12 COPA NAT10 CHP1 HINFP PIK3AP1 SFN NASP SNX1 ACTN4 MPG CUL3 MXI1 GTF2H3 SDHD BAG1 HOOK1 SUPT4H1 SRSF10 TYW1 ZNF48 LRBA TRMT112 ZFYVE19 AJUBA TAF7 HECTD4 RASA1 TECR KLHDC4 WHR1 B3GALNT2 TXLNA ARFGEF2 DDIT3 DFFB EXD1 INO80C DLL3 NRSN2 IQGAP2 RABGEF1 PRRT1 DRC9 NDUFAF1 CALM2 FSIP1 ERGIC3 CISD3 CDC73 HSP90B1 VEGFA ZNF3 RNPS1 CLASP1 CCPG1 NFKBID CLN6 CCT2 STARD3NL MRPL2 SUGP2 POP7 KMT2B E4F1 SCFD1 KCMF1 RHOF SNUPN TRIP4 ALG1 LMNA SLC35D2 SLC38A6 LITAF KDM6B PPT2 RSRP1 HACL1 NBR1 TRMT61B SPDL1 ABHD18 EHD4 WDR6 CHD4 FLOT1 RSL24D1 RAB5A PAN2 LRRC46 TMBIM6 ABHD5 MYCBP SPRED1 MRPL1 ARHGAP19 SS18 CCDC18 MT1X MTREX SETD5 TAFA2 TAF2 SSBP1 DHDH IL23A CDKN1B PCLAF SCAF11 TUT1 TAOK2 EIF4ENIF1 PRR13 ASB7 CENPK YOD1 KCTD14 FAM187A ZNF565 KIF20A TOMM70 OARD1 GTSE1 ESRP2 H2BC8 SLC35B1 DXO GGPS1 GHDC PPWD1 UGP2 TNK2 LTA4H HAUS2 KLHL32 TMEM223 MRPS11 SLC22A23 KIAA0232 RSU1 ATP8B3 LTBR DUS2 RBM23 WDR74 TRIM45 P4HA1 IRF2 MRPL10 MED11 HOXA11 SYNCRIP ANAPC5 ZNF557 H2AC8 CDCA4 FUCA1 CATSPERG EMC9 HSPA5 ADRM1 NARS2 RELL1 CDC42 ORC2 CDK4 RPS10-NUDT3 ENSA MTERF1 EIF3G SRGAP3 CTR9 FASTKD3 NAIF1 USE1 ANLN IRX3 GPR137C SLC16A6 TMED5 TMED1 KLC4 ZNF219 CAV1 SEC31A PLCB2 COPS7A IMMT CIB1 GTF3C6 MFNG THSD4 COX7A2L GABARAP SKIC3 ZFAND2B ARID4B NME1 ZBTB45 WDR59 FIS1 SLC25A25 ZNF146 SMARCC2 IGSF9 DNAI7 SCAMP5 ISG20L2 ABHD2 SLC25A42 USPL1 RAB30 MIOS MYO9A EPOR ACP2 SERINC4 HOXD3 B9D2 TMEM138 INPP5F LEO1 RNF145 AMN LEKR1 NUP153 RPS14 NDUFA5 TSPAN15 TIMM44 TBX6 PEX39 S100A13 C2orf42 CHEK1 ACIN1 ING1 PDIA4 PRPF38B GDF11 FBXW7 AP1G2 DCXR DDX1 TLE3 PRADC1 GRK6 ETFA CCNB1IP1 KIF11 TBX3 CYB561A3 DGLUCY ZNF281 SHOC2 PRMT5 POLG2 SLC35A4 CRIPT PSMA5 MYG1 NDUFA2 FUS CUTC LNP1 RPP25 ZC2HC1C NUMA1 TRIM37 ASIC1 BRD2 TCTN1 TNFRSF1A PPIL4 BNIP2 KRIT1 CDC23 ERRFI1 WBP1 TAMM41 YBX3 SYVN1 MMACHC ZNF384 GLT8D1 DPCD GSTA4 TOMM22 KANSL2 TNFSF9 FAM234B RPS15A CALU BYSL METTL25B DNAAF19 MED20 SEC11A ZNF180 POLK REXO2 WASHC5 TK2 DHRS13 STT3A CDKL3 STC2 NYAP1 POLDIP3 HYPK FCHO2 RRAS RNF34 BMF TARS2 NFYA DENND4A ZYX PDCD6IP KCNIP2 USP22 GANC ARK2N MATCAP1 P4HB RNF43 H2AC11 TSFM CIC PPIP5K2 SNRPB NUP155 ZNF865 CTDP1 AKAP9 POP1 CALCOCO1 RPS17 CBLL1 BAZ1B AOAH AHCTF1 TDRKH STX12 POC5 BLOC1S2 DMAC2 PRAG1 C2CD2L RGMB ETFRF1 DCPS USP15 SARS2 MYL6 MYL6B CUL4B WARS2 PLEKHG2 INPP5J ZNF770 IPO8 HEXIM2 USO1 SEC23IP ZNF398 TMUB2 TMEM143 CETN3 MBD6 NUTM1 LRP10 ACYP1 RHOA PCDH1 TXNDC16 PLPP6 KCTD7 KHDRBS1 TBC1D22B MTMR4 COG3 ITSN1 DAXX RAG1 MNMIP1 SEC63 ALKBH7 PURA WNK1 NOP2 BBS4 MBOAT7 GDPGP1 H4C2 FBXO24 TMEM120A CACNA2D4 BMP4 RTTN COX11 RBM39 SLC27A5 HSD17B12 DNAJB1 MVK MALSU1 UBC TSPAN31 RABAC1 DAZAP2 UFL1 BORCS5 NEU1 CSNK1G1 COX15 CCDC163 KIAA0319L UBE2QL1 PIERCE2 PSMA4 TMEM248 RNF11 MRPL18 SNAPC5 POLD1 IGF2BP3 H4C1 RPS19 CKLF DAGLB ZNF280D CSTF3 XRCC3 RBM28 MAP3K3 MTRR INO80 HIGD2B SREBF1 CCDC124 TSPAN8 TMEM87B STX18 EIF2B1 LAPTM4A PAIP2 POLR3G MBLAC2 MDM2 G3BP2 H2BC5 BSDC1 PRDX5 TRIM41 DDX55 AATF MTMR2 CMBL MEST SLC26A2 BLOC1S6 NAXE SIN3A SCAMP1 MPZL2 DPP8 CEMP1 PHC1 SLC17A3 MPHOSPH10 MRPL24 WDR20 TM9SF1 CRTC2 DGKA BICRAL MBD1 PPIH GNL1 FNTB CHPF2 KRT18 C19orf38 HMGCL KIF21A SLC3A2 TNRC6B RIDA PPP1R12A TRIM52 LEMD3 IL4I1 ASXL1 IKBIP SYS1 ATP6V1F CLK1 COQ8B MAD1L1 ZSWIM7 LINS1 CERT1 TIA1 SERP1 HSP90AB1 WDR83OS AHDC1 ABCC3 TAF15 ZNF341 THUMPD3 TBC1D23 UEVLD NUP54 TCP1 RAB40B CA5B PSMC4 COX7C REEP6 FAF2 ABCF2 EIF2AK3 ZC3H10 OSCAR RPL31 SNIP1 NR1I2 TMEM91 PRR3 MRPL46 ZNHIT1 MRPS28 RAD51 C19orf25 ZFP62 RPL27A PAPLN DHX29 PRRG2 RPL5 ACOT7 EHMT2 SACM1L ADK BRD8 PABIR1 SENP1 RAB21 MORF4L1 RBM4 TOR1AIP1 VILL TFCP2 IK SNRPE TCTA MSL2 PLOD3 CUL7 CAPG NPTN DNAJC14 AMN1 NAA25 KIFC1 CTDSPL2 SUCLG1 DGKI NOL3 KLHL27 WNK4 PMEL FASTKD4 ARSK FAM133B CDK5 GPR35 ITGB8 MYO5B NUP62 TARBP2 EFHB MAST1 AGPAT1 PRPF40B AP2A1 MAGI3 CHCHD5 DCAF12 ARMC6 RBM19 G3BP1 APH1A CYB5B MORF4L2 CSRNP2 AAAS ACAT2 TLN2 SYNGAP1 FER MLEC A2ML1 DPAGT1 RAD52 KNL1 NCDN CEP350 TROAP TRIM39 CPSF4 LRRC57 TOMM40 GRHPR PIGO CENPN ESYT2 TSEN34 VPS33B ZNF446 BLM PCBP1 ARL14EP RPL35A DNAJC2 NR2F1 COX6A1 ERCC5 NOP10 PANK3 STXBP4 TIMELESS NR4A2 ZNF668 SF3A2 TRIM66 CCNH SRFBP1 DNAJB8 SMC6 C6orf141 RPS27L PSEN1 DMXL2 EFNA3 GGCT FBXW11 MRPL21 CEP104
